Paper: PMC11405879
Gene lists read by software from the paper's tables and supplementary files (Rummagene). Names were converted to human gene symbols, whatever the organism studied; row order is not kept.

Column: 41598_2024_68448_MOESM1_ESM.docx-2-Probe_ID; 41598_2024_68448_MOESM1_ESM.docx-2-Gene; 41598_2024_68448_MOESM1_ESM.docx-3-Exposure
Genes (7): ATP5F1D, ATP5IF1, COA5, GATM, HINT1, MCRIP2, SND1

Column: 41598_2024_68448_MOESM1_ESM.docx-4-Gene
Genes (10): ALDH1L1, CASP9, GATM, GCDH, GPX1, MCCD1, PDE2A, SLC25A29, SND1, STYXL1

Column: 41598_2024_68448_MOESM1_ESM.docx-5-Gene
Genes (9): ALDH1L1, CASP9, GATM, GPX1, MCCD1, PDE2A, SLC25A29, SND1, STYXL1
